Source: Rummagene, which extracts columns of genes from supplementary tables. Genes are given as human symbols even where the study used another organism, and not in the table's order.

Genes (152): ACKR5, ACTA2, ACVRL1, ADAMTS13, ADAMTS7, ADCY4, ADRA2B, AFAP1L1, AK8, ANGPT1, ANGPT2, APOLD1, ARG2, ARHGAP18, ARHGAP6, ARHGEF15, ARHGEF17, ATP2B4, BCL6B, BMPER, BTNL9, C11orf96, C7, CA12, CALCRL, CCBE1, CCM2L, CCN1, CD200, CD34, CDH13, CLDN5, CLEC14A, CLEC1B, COL15A1, COL4A1, COL4A2, COLEC10, CPXM1, CRHBP, CXCL12, CYP19A1, DCN, DIPK2B, DKK2, DLL4, DNASE1L3, DOCK6, DPEP1, DPT, ECSCR, EDNRA, EGR1, EGR2, EGR3, EMCN, ENTPD1, EPHA2, ESAM, F2RL3, FAM110D, FAM163B, FAM78B, FCN3, FLT1, FOS, FOSB, GABRD, GDF2, GJA5, GJC1, GLDN, GPR4, GSN, HEG1, HEYL, HIGD1B, HSPA12B, HSPG2, IL3RA, INMT, ITGA9, KSR1, LAMA4, LIFR, LRRC10B, LZTS1, MCAM, MCF2L, MMRN1, MSRB3, NGFR, NOTCH3, NOTCH4, NOVA2, NPY1R, NR4A1, NR4A3, NRIP2, NTF3, NTM, OIT3, PAEP, PALD1, PCDH12, PCDH17, PCSK1, PDGFRB, PEAK1, PECAM1, PHLDA1, PLAT, PLCXD3, PODXL, PRND, PRR16, PRR29, REM1, RGS5, RND3, SCARA5, SCN4A, SCN4B, SEMA3F, SEMA3G, SERHL2, SH2D3C, SHANK3, SHROOM4, SLCO2A1, SLIT3, SMOC2, SOCS3, STAB2, STC1, SULF1, TBXA2R, TCF21, TCIM, THSD7A, THY1, TLE6, TM4SF18, TMOD2, TRIL, TTYH2, USHBP1, VCAN, VIPR1, VWF, ZFP36, ZNF532
Column: aging-12-103454-s002..xlsx-Supplementary_table_2-Supplementary_Table_2A_The_gene_significance_and_module_membership_scores_of_all_genes_in_the_purple_gene_modules
Caption: for mRNAsi. The details of the genes in the scatter diagram are shown in **Supplementary Table 2A**

Paper: PMC7377834
